Paper: PMC3771580
Gene lists read by software from the paper's tables and supplementary files (Rummagene). Names were converted to human gene symbols, whatever the organism studied; row order is not kept.

Column: v1.xml-Table_1-Nearest_gene_s
Genes (7): DUS4L, TP63, CHST11, FTO, MCF2L, ASTN2, GDF5
